Source: Rummagene, which extracts columns of genes from supplementary tables. Genes are given as human symbols even where the study used another organism, and not in the table's order.

Genes (9): INPP4B, IL9R, SDHA, SRSF4, GAPDH, NFATC2, CD34, OSMR, RPL30
Column: fphys-09-00996.nxml--Primer_name
Caption: Table **2**  Sequences of primers used to amplify mRNAs and lncRNAs showing differential expression between infected and uninfected tissuesNFATC2IL9ROSMRCD34SRSF4INPP4BTCONS_00257530TCONS_00234495TCONS_00273421TCONS_00267624TCONS_00263355TCONS_00174072TCONS_00145310TCONS_00245752GAPDHRPL30SDHA

Paper: PMC6070742
